Paper: PMC13597207
Source: Rummagene, which extracts columns of genes from supplementary tables. Genes are given as human symbols even where the study used another organism, and not in the table's order.

Column: ECE3-16-e74405-s001.xlsx-Sheet1-TableS2_Body_size-associated_genes_BAGs_identified_in_this_study
Genes (35): ALAS1, LRRC3, ULK3, SEC14L3, CNR2, HERC1, TROAP, ABCA9, FBXO27, HNRNPUL1, DEXI, RBSN, MOCOS, ITPR3, TPO, RARA, HCFC2, MSANTD1, RNF148, MAP1A, IL1A, TMEM150A, ERCC6, LCMT2, MPZL1, OGDHL, ADAM15, SHPRH, SLC30A10, NLRP12, PPARGC1B, ABI3BP, BPIFB2, SPIRE2, TENT4A

Column: ECE3-16-e74405-s002.xlsx-PSGs_large-bodied-Table_S4_Positively_selected_genes_PSGs_in_large-bodied_Felidae_and_their_GO_and_KEGG_enrichment_results
Genes (91): RWDD2B, CLCN2, ATP4B, WDR4, IL15RA, NCOA7, GCNT7, PABPC1L, UBAP2L, FOXA1, METTL16, RPS6KL1, ITPK1, FCGR1A, FAM149A, SHCBP1, MYT1L, KANSL1, DNAJB1, TEKT5, DCAF17, ADAMTSL4, SVOPL, TUBGCP3, VSIG10L, AXIN1, CDKN2AIP, NR1I3, TDP1, HP1BP3, IRGC, MIEF1, MAPKBP1, PLPPR4, GHDC, CACNB1, LIG4, ARHGEF1, SLC34A1, PTCRA, PTCD1, OSMR, PNOC, ANKDD1A, CROCC, ATP6V1C2, IL31RA, RABEPK, STAU1, HECTD2, TBKBP1, PTCD2, HCAR2, ST8SIA2, DCDC2B, MEP1A, REM2, CCNT1, GALNT16, SYVN1, AADAT, GRK6, SPART, HSPA9, ATG2B, SLC35E2B, HAGH, CILP, DECR2, ATP8A1, PLCXD3, TOMM34, ERCC1, ERP27, SCRN3, ADAMTS2, ZNF784, ITGB1, SPMIP7, UBTD1, MEI4, TMPRSS9, ZFYVE1, AGPAT2, RASA4B, CDC14A, NES, ZDHHC3, IL24, CYP51A1, NEK4

Column: ECE3-16-e74405-s004.xlsx-PSGs_small-bodied-Table_S5_Positively_selected_genes_PSGs_in_small-bodied_Felidae_and_their_GO_and_KEGG_enrichment_results
Genes (203): ERFL, SLC9B2, RBFA, TTC39B, MCCC2, C8A, SYT16, PIK3CB, IREB2, TUBGCP2, CDC25C, MNS1, CACNA2D2, RBBP5, RIOK3, PKD1L1, TFCP2, FAM217A, PLA2G5, PUSL1, ACOX2, CIDEB, SCRIB, QRFP, PRG4, MBD4, KATNIP, LTA4H, ATRAID, TTI2, PEX16, TMED6, LOXHD1, PNPO, FAM184A, OVOL3, SIRAL1, VRK1, PRR22, ENDOU, SSUH2, BLM, CD2, PUS7, SETD6, THNSL2, PNPLA6, MFSD11, PCGF6, PDYN, CD5, CRY1, FNDC1, ZW10, NCEH1, EVC2, KLHL31, OAS3, HNRNPH3, WRAP73, NGEF, SAXO4, AFG2B, CALR3, PNKP, PAFAH2, SEMA6A, CBLIF, TRAPPC2L, IBSP, DOCK6, GPR155, RCC1, USP40, HERC3, ADGRF3, EBPL, KANSL1L, TDRD9, CEP57, PEX11G, ALCAM, ANKRD12, RIOK1, HADH, BTBD7, CYB5R2, SNX1, ZNF428, ITIH1, GLT1D1, CNEP1R1, RELCH, EAF2, ITPRIP, EVC, CRLS1, MASP2, CEP85, SGCG, CIAO2B, SUN3, CCDC149, GRIK4, HAO1, SDCBP2, STOX1, SLC35F2, SLC9A5, NUF2, SLC16A4, PDCD4, TAPBPL, HAUS1, ILDR1, NIT2, SKIC3, PTGER4, PANX1, NUP133, TMEM40, ACD, MYO5C, METTL2A, PSMD9, WWC2, MTNR1A, ITFG2, PLEKHB1, RABEPK, CALU, UQCRC1, OGG1, ARF6, FREM1, RIPK3, SNUPN, GORAB, GPR15, KCNH4, TEKT3, ITGA4, GTF2H1, QSER1, CD3E, ADD1, CCDC12, AXDND1, SULT1C3, APOBR, MGRN1, HAUS5, BRAT1, ARL6IP6, SAT2, PRMT3, PIGQ, ATP8A1, SARDH, CDK5RAP3, CEP97, FAM162A, CEP68, PIK3AP1, TMEM97, SUOX, CAMSAP2, CATSPER2, MVK, WFS1, RBKS, BID, CRYL1, CEP120, SCLT1, CLDN18, FRMD4B, FBXO22, RPAP1, EXD1, DALRD3, ESRP1, EGLN3, TNN, HINFP, TACR2, LMO4, EYA1, LIPF, ARHGEF10, NDUFAF5, CNKSR1, MAPKAPK5, POLG, TMEM255B, SLC39A14, PHTF1, DNAJB2, PARD6B, GGT5, RUBCNL, UBXN2B, ARMC6

Column: ECE3-16-e74405-s005.xlsx-REGs-Table_S6_Rapidly_evolving_genes_REGs_in_large-bodied_Felidae_and_their_GO_enrichment_results
Genes (320): CNOT8, CRKL, SLFNL1, FABP6, STING1, TFAP2B, SAMD11, GCNT7, REEP4, ISG20, MIEF1, PFKFB2, MARCHF6, UFD1, AK2, ESCO1, NKIRAS1, SAMSN1, MTSS2, FKBP15, MED1, CROCC, ZDHHC17, SLC14A1, AGPAT5, RNF115, NDUFAF7, DYNC1LI2, SMG1, SLC6A9, ADCY7, ITGB1, PLCE1, ARHGEF1, RNF130, S1PR2, GAB1, ZRANB1, TPR, DNAL4, MAN2C1, CYP4B1, PSMA4, SLIT1, UPK1B, UBAP2L, SGCA, SSH1, MIX23, CPNE2, UBE2I, ADAMTS12, PPCDC, SEPTIN12, TGM5, PLA2G4E, PTPA, C2, PLEC, GPR3, SLC8A3, SMURF1, MAP4K3, R3HDM2, HOMEZ, RAPGEF6, FRMD4B, UBASH3A, RNF20, SIM2, SMIM17, PPP2R3C, INTS11, LRRC57, DNA2, GDPD5, TXNL4A, GTPBP3, RIOK3, GBA2, ATG16L1, FABP2, PERM1, PCDH10, METTL23, ABLIM1, RWDD2B, ASB7, TLL1, SNX32, CBLN4, ELF5, SPTY2D1, CCDC116, CHAF1A, WDR37, UTP3, PCNX1, GIGYF2, MICU1, LETMD1, FUBP3, CLDN9, TBX15, PDE6A, GGT5, SYVN1, HYPK, ARHGAP39, TNRC6C, DEAF1, FBXO30, LRP4, TUBGCP3, MPG, NOXA1, NRCAM, SMYD4, PABPC1L, OIT3, SLC38A7, CKAP5, PDE1C, SMG5, CABP5, SYNDIG1L, TCERG1L, INSIG1, ATF6B, GALC, CEP120, CACNB1, HJV, HP1BP3, NWD2, CCDC9, TASP1, STXBP1, DIP2A, PACSIN2, LDB3, CHPT1, DGKD, ADARB1, RORC, RAB11FIP4, SLC25A12, FBXO45, TOMM34, GZMK, ACOX1, MEAF6, VWA8, HELZ, WARS2, ITGA11, GATD1, PNPLA6, NR2E1, WASHC3, APC, STX2, NR1H4, MYO5C, NGEF, EIF4B, TMEM63C, EXTL2, ERGIC1, WIPF2, FAM149A, IDE, MED22, CHMP1A, METTL25B, AKAP12, LEO1, MDH2, SVOP, MPHOSPH9, MPHOSPH6, ASB4, SECISBP2, MFSD2B, RAB3IL1, LASP1, LIMK2, MLLT1, HSPA9, ALX1, DSC1, CCNT1, RUVBL2, MTBP, NFKBIZ, RETSAT, ATP8A1, SHB, COTL1, PGM3, NRDE2, PLCXD3, USP30, SNX14, LDLRAD3, PICK1, SH3RF3, SLC22A7, SAMD4B, FLNC, PRPF18, RASSF5, CYP4X1, TSR1, RAI14, CLCN2, DAW1, FAM161B, DET1, ENKD1, RPE65, ZNRF1, BCL7C, KCNH6, GRAMD2B, ARVCF, MCMDC2, VPS45, USP34, SMCR8, GDPD3, CASTOR2, MRPL11, NECAP1, ERG28, ATG2B, NTNG1, KDM2B, INPP4A, ASH2L, ALDH9A1, CCDC166, PSTK, PLPPR4, PLAA, HMGXB4, TINAGL1, CDK5RAP1, MYBPC1, SLC27A4, RBKS, RASA4B, ZFYVE1, EDEM1, CRY1, REEP3, ITPK1, ANKDD1A, NUAK2, CIT, JPH1, SLC39A3, TM9SF4, PROSER2, ST8SIA2, BORCS8, GRK6, ARSG, NPC1L1, RDH10, ATAD2B, XPA, RASGRP4, OLFML2B, ADAMTS2, RCL1, HELB, TGIF1, IL12RB2, COCH, SLC35E2B, GDAP1, SRPK2, ENOPH1, EED, ECHDC2, GRIP2, SLC17A8, NCOA5, NARF, WNK4, PACC1, HINFP, ETS1, KANSL1, BCL2L1, STRIP1, SDC2, MACO1, SALL2, CRAT, HSPH1, SHCBP1, DNAJC18, EDEM3, CLCN1, CPT2, TMEM64, RABL3, FOXA1, OTOG, MRC2, TTC21B, ASIC1, COG2, FAM171B, MCM9, GLT8D2, ZCCHC8, DYSF
